Paper: PMC11543977 (part 1 of 3)
Gene lists read by software from the paper's tables and supplementary files (Rummagene). Names were converted to human gene symbols, whatever the organism studied; row order is not kept.

Column: 12672_2024_1513_MOESM2_ESM.docx-0-Genes
Genes (133): CCL11 IL10 PDIA3 IL2 ANXA1 CLEC7A GZMB FPR2 S100A9 XBP1 KLRK1 PADI4 SPINK5 ITGAM CD274 TAPBP IL1RAP CD40 TGFB1 H3-7 HSPA5 CCR3 TLR4 IL6 CCL13 SIGLEC8 CD48 PGD CXCL10 CCL22 IFNG ZFPM1 IL33 CD58 ERBB2 CCR1 C5AR2 CXCL16 NGF VCAM1 GZMA EPX FLNA TSLP ITGB2 ICAM1 PPIB EGF TALDO1 TLR2 VEGFA LCP1 PGK1 FPR1 ALDOA ID2 ITGAL GATA1 RNASE3 MYH9 MT-ND1 LAMP2 TLN1 CCL24 MSN P2RY10 ZAP70 CS IL12A MT-CO1 CAT ICAM3 HMGB1 CYSLTR1 MMP9 CD244 IL18 CCDC25 S100A6 IL12B MMP2 SPI1 C5 MT-ATP6 PIK3CD CLC H2AC11 IRF8 CCL26 SLAMF6 S100A8 CRLF2 TAP2 ACTN1 YWHAE SYK CD300A IFNGR2 CCL4 IL13 RNASE2 CSF2 IL5RA CD84 GATA2 CXCL8 CXCL9 IL25 PRG2 IL4 C5AR1 ACTN4 IDO1 IL7R CD86 ACTB H2AC21 PRG3 TPI1 AGER CCL3 ANXA5 SFTPD IL5 MNDA IFNGR1 CCL5 IL3 TNF GAPDH IDO2 H2AC6 CD80

Column: 12672_2024_1513_MOESM3_ESM.xlsx-Table_S2-Unnamed_1
Genes (63): ANGPTL4 GSR ACAA1 SHH PLIN2 PGK1 AFMID ACTN1 MX1 CASP3 POLR2H ARCN1 PDHA2 ADK COL3A1 FADS1 CYP1A1 C2 AGER STAT1 AEBP1 IL4R ARHGEF2 ATF4 FABP4 SLC19A1 SOCS2 AURKA ABL1 GREB1 ANLN F2 BRCA1 RAD52 PCNA JAG1 ABCD3 ACTA1 ALAS2 ACVRL1 FDPS KLK3 TJP1 APAF1 NXF1 TGFBR1 ALOX5 BGN JUNB NDUFS3 VCAN MYC CDH16 TFF1 PAX6 ACKR3 BMP2 PTPRC CXCL10 CDKN1A MAPK8 B4GALT1 SCP2

Column: 12672_2024_1513_MOESM3_ESM.xlsx-Table_S2-Unnamed_2
Genes (63): NHERF1 ACTB ANXA5 PRDX2 TNNI2 CCNA2 SMAD7 CA12 NFIB ALDOA SLC6A8 PROC ISG15 NEUROD1 CD6 CYP51A1 ACOT8 PSMD8 ABCD3 FAH MRTO4 NOTCH3 CISH PTCH1 ADIPOQ CXCL2 ACAA2 COL5A2 AKR1B1 CDH11 TSSK2 PPOX PDK1 KLK2 C1S BRCA2 SPTBN2 ACVR1 HERPUD1 CLASP1 JAG1 BAX CLDN7 ITGA2 POSTN TMED10 DDIT4 ATF4 ANP32E AFP IL6ST CASP9 RHCG CCL2 CTNNB1 POLR2J POLR2A PIK3R3 BTG2 ADM UQCRB MRE11 IL12B

Column: 12672_2024_1513_MOESM3_ESM.xlsx-Table_S2-Unnamed_3
Genes (64): C1S IDI1 POLR2G CALR TOP2A MAL ANPEP PPARG TPD52L1 FGFR3 ACSL3 CCL5 ATF3 JAG2 MYL1 COPB2 KIF11 NOTCH2 BAK1 MDM2 OAS1 NDUFS2 TGFB1 PARN CDH2 TNP1 GBE1 ACTN1 LIG3 COL5A1 ATM DFFA IFIT1 ISL1 DCXR CCP110 ACOX1 TGFBR3 TXNRD1 AMD1 SPRY2 ANGPT1 SLC27A2 NHERF1 ATAD2 ENO1 NRCAM CCND1 ACADL AREG AGR2 TMEM97 PSMD7 FSTL1 ADORA2B PIM1 ACTN3 GRB2 ADA FOXN3 CEBPB CFB FECH STAT1

Column: 12672_2024_1513_MOESM3_ESM.xlsx-Table_S2-Unnamed_4
Genes (65): HBEGF TFPI NFKBIB CCNB2 LIPE FBN1 SDHA COL1A2 CDC5L TNNC1 FDFT1 PIAS1 ZPBP EXOSC4 MX1 NRP1 AK4 CYP1A2 APH1A HMBS HSD3B7 TPI1 LRPAP1 RRP9 IFIT3 NKX2-2 CASP7 KIF23 FPR1 PRSS23 BAK1 AURKA LYPD3 SMURF2 SOD1 CCNG1 MMP14 IL12A C1R AGT NOS1 SET MYB ACADM CREM APC PFKL HK2 CLDN19 CENPE AKT1 NOTCH1 CCR7 ACTN4 SLC25A5 POLR2E BMPR1A NFKBIA ACSL1 ANGPT2 RAB14 IL1R1 REV3L IL2RA HIPK2

Column: 12672_2024_1513_MOESM3_ESM.xlsx-Table_S2-Unnamed_5
Genes (64): POLR2J CSF1 HSD17B4 RBP4 SMURF1 SCG2 CD3E MMP16 HSP90B1 CKS2 SNRPA1 DPEP3 DLG1 MAP2K6 PFKP PCSK1 CD34 PKHD1 ACOT8 STC1 SP100 ALDH1A1 UQCRC1 CSF2RB FAS ALS2 CCL20 BID COL1A1 CAMKK2 BUB1B CA12 CENPA ATP7A IFI44 AQP1 SERPINE1 GCLC ALDOC GYPB BRCA1 TNFAIP3 CFLAR AKT1 DLL1 ALDOA COL3A1 GSTA3 CRHBP IFIT3 HSPA2 ECH1 PDE6B TNNC2 ANXA9 ATP5PB BRIP1 HES1 TNFRSF4 PGK1 DGAT1 DHCR7 F10 PES1

Column: 12672_2024_1513_MOESM3_ESM.xlsx-Table_S2-Unnamed_6
Genes (62): PTGS2 ARF6 SOCS1 TJP1 SIDT1 BIRC3 NDUFA9 ENO2 PDZK1 NKX6-1 ANG POLR2H NKX3-1 AMOT ECI2 MMP14 ERCC1 RAN XBP1 DCLRE1B SLC7A5 CAT LPL PLG F3 EMP1 ADAM2 ERO1A IGFBP4 AKR1D1 CDC42 PSME4 POLR2F MYH3 HSD11B1 FN1 ABCC1 IFI35 BIRC5 SQLE ATP6V0A4 BMPR2 ACOX1 TOB1 BAG1 ALAD CD3D CASP8AP2 SOCS3 BOK CCNA2 ANXA1 IL1A CYP2J2 CCND1 MAPK9 COL5A2 COPB1 AXIN2 ASCL1 ANGPTL4 TFB2M

Column: 12672_2024_1513_MOESM3_ESM.xlsx-Table_S2-Unnamed_7
Genes (64): MAP2K5 CPT2 ALDOB CRYBG1 ANXA9 TMPRSS2 ACTL7B UNC5C CBX5 EVI2A ATOH1 SLC2A2 MNAT1 GPX4 BGN RPS6KA6 BRCA2 ASCL2 CXCL1 IRF7 SRSF2 AKT1 NDUFS4 MAPK14 GADD45A CD28 CCN2 ATF3 LAMP2 SERPING1 FZD1 COL6A3 POLR2C EXOSC5 EHHADH DNMT1 PSEN2 NTF3 VEGFA ANXA5 PMAIP1 TNFRSF9 CYP27A1 CTSC COL17A1 C1R F12 CDC20 MYO9B PGM1 MYL11 STAT3 ANXA1 CCNB1 ETV4 ABCD2 CXCL8 SYBU EXOSC9 ACSL1 RHD SKIL HMGCS1 ALAS1

Column: 12672_2024_1513_MOESM3_ESM.xlsx-Table_S2-Unnamed_8
Genes (64): ALDH3A2 APPBP2 OSMR PEX1 CASP8 CCNA2 CTSL MPO GLRX CCL7 AXIN2 C1QB PSEN2 LYN MRE11 NSDHL GAPDHS GBP2 ATP2B2 NDRG1 PHLDA3 SCN10A ANXA2 ACSL3 NDUFS1 SERPINE1 IER3 GYPA TUBA4A FZD1 POLR2K G3BP1 ADGRG1 RSAD2 SHROOM2 DONSON C5 PLK1 SKI CD40 TP63 NECTIN1 IFIT2 CD36 NPY1R VEGFA SEC11A FCER1G BNIP3 EGFR IPO4 HSPA5 GSTK1 CELSR2 DDR2 MAPK1 AGGF1 ADH1C MYH9 TNNT3 CASP2 XBP1 TYMP PF4

Column: 12672_2024_1513_MOESM3_ESM.xlsx-Table_S2-Unnamed_9
Genes (65): HEY1 UGDH TAS2R4 NDUFAF4 MXI1 ATP7A JUN THBD IGF2R CLDN9 CASP4 CD83 CALD1 DUSP6 TUBA3C ECM1 SRPX SELENBP1 GTF2H3 PDZK1 PLCG1 ATF3 MIX23 CXCL1 COL1A2 CCL22 TJP3 CENPN HK2 ACVR1 RFC1 PRDX1 IFI44L SERPING1 OAS2 IL2RG DCX BNIP3L PLCB4 GTSE1 TAP1 STARD7 F5 NDUFA2 GPAM B4GALT1 RRAGD FZD7 TTK EDN1 HCLS1 C5AR1 HSD17B4 AQP5 CYP8B1 C4BPB TNNT2 NOTCH4 LSS CDK1 TUBGCP3 AZGP1 CCNB2 SLC1A5 EED

Column: 12672_2024_1513_MOESM3_ESM.xlsx-Table_S2-Unnamed_10
Genes (65): BCL2L11 CDKN2B NPM1 CXCL2 IFNGR1 BAZ2B NRIP1 C2 MMP13 CCND1 PNPLA8 CCL20 C5AR2 PRC1 BLVRB MET IL18 CKAP5 DTNB PRDX6 BMPR1B ATF3 MLYCD MDGA1 EXOSC1 FFAR2 M6PR TAP1 LDHC IFITM1 COL4A1 ASL CCNE1 NDUFS8 SCG5 CA9 CDH3 AXL CASP9 FAP GINS1 CASQ2 GLI1 SPCS1 HK2 POLR2D DTX1 COPE TDP1 MVD ALDOC LEF1 FGFR1 TRIB3 EFNB2 PPP2R5C ADIPOR2 NOC4L CDC20 PKM PGR CPT2 CXCL11 PMEPA1 CAPG

Column: 12672_2024_1513_MOESM3_ESM.xlsx-Table_S2-Unnamed_11
Genes (63): CXCL3 EPHX1 PEX11A ERCC3 RACGAP1 DLL1 ETV5 F12 AXIN1 PHLDA1 CAT BCL2 DDX25 GPI GCLM SFN COL4A2 TNFRSF21 CRTAM CA12 BUB3 THY1 EIF2AK2 CTNND1 GSK3B CCNE1 NQO1 TYK2 CXCL1 NDC80 ACTC1 TMEM8B MCL1 CYP4A11 FBLN5 BMI1 HK2 ACAA2 GYPE RET TP73 AURKA IRS1 RRM2B MAF SDHB MLPH PHYH FOXA2 TFRC EXOSC5 NCOR2 EGR3 CYBA IFI27 LDLR MYC PPT1 HTR1D GINS4 F7 DAPK3 CCR7

Column: 12672_2024_1513_MOESM3_ESM.xlsx-Table_S2-Unnamed_12
Genes (64): MXI1 RSAD2 MAP2K3 CTSS IFNG CCDC25 EPHB4 ALAS1 EIF3D GYPC CCND2 GRPEL1 ERCC8 FADS1 LDHA AXL CDH1 TXN THY1 TM7SF2 H2AZ1 GUCY1A1 PTPRM CXCL2 MYOM1 MAST3 CDH11 MYB NKD1 IL13RA1 BOC MAFF VCAN DDIT3 NNT PRM2 CCNE2 ZMAT3 DDB2 AP3S1 CAV1 SLIT1 ASNS FZD5 CNOT4 GCK IL2RB PREX1 HMGB2 ETFB CFI RETSAT SLC27A5 FBN1 BCL3 IRF9 KIF11 EDN1 ITGB2 SRM HSPB8 DECR1 SERPINE1 IL1B

Column: 12672_2024_1513_MOESM3_ESM.xlsx-Table_S2-Unnamed_13
Genes (65): COL5A2 H1-0 PRDM1 ZBTB10 SLC6A3 MAML2 BET1 LGMN MYL4 SPTAN1 B2M ECH1 E2F2 TMEM97 ALDOC AKT3 CYP7B1 PCSK9 CXCL3 NUSAP1 SLC2A1 TCP11 LIG1 CD40 OASL DDB2 CDC25C CDKN1A ARHGEF3 MAFB FOXC2 CDK6 LIMA1 ARFGAP1 PTK2B WNT5B DNAJA1 IGFBP2 MMP2 SLC27A2 C6orf62 IGFBP3 CCNG2 GSTM4 MX2 TLR2 CD3G PA2G4 SOD2 ATP5PO CCL11 CKS1B CTLA4 AKT2 EPB42 EGR3 JUNB ACOX1 POLR1C RFC2 XPO1 TPBG NFKB2 EXT1 ICAM1

Column: 12672_2024_1513_MOESM3_ESM.xlsx-Table_S2-Unnamed_14
Genes (64): CD86 FSTL1 SIPA1L1 CXCL9 NUMA1 NFIL3 P4HA1 PRDX4 MKI67 MYBPH EI24 ITGAV CUL1 CYP2C18 EBP SMAD1 SLC25A10 IFRD1 POLD1 WFS1 FGF2 HMGCR ATP5MC3 KRT19 XPC CLCN3 ACADM PLG CKS2 CDC45 BAX EGR3 IFNGR2 CYP27A1 SLC4A1 HEY2 KLF6 DIABLO HBB PEX13 RAC1 FEN1 EP300 PIAS2 INS VCL ECI1 IRF1 NOTCH1 EPHB4 CLDN8 BMI1 FBL CCL13 ICAM1 CA2 TNFAIP2 MAD2L1 BMP2 EIF2AK2 PPBP GNL3 C3 TGFBI

Column: 12672_2024_1513_MOESM3_ESM.xlsx-Table_S2-Unnamed_15
Genes (65): ELOVL5 GUSB IFIT2 PERP BAX SHROOM2 PEX26 SPCS3 TGM1 DUSP1 IL10 FGFR1 PTS ARL3 SCD PLOD2 CDC6 PSENEN MYH7 IL6 G0S2 DCBLD2 GSN IL10RB PEX14 IL1A RHCE JAG1 SRPRB KIF2C LRIG1 SELENOS AP2S1 HADH EIF4A1 SPARC UIMC1 CD83 BMP6 PDX1 PRKD1 GSC COL1A1 CAMK2N1 OAS3 NRP2 NR1D2 ADM NDUFS7 CCL22 ARRB2 SPTBN1 MCM2 F9 PAPOLB SMAD6 HBEGF RIPK1 NOLC1 BMP2 SERPINA5 PCNA HLX NTHL1 C1QA

Column: 12672_2024_1513_MOESM3_ESM.xlsx-Table_S2-Unnamed_16
Genes (62): TP53BP1 CASP1 CANX PDLIM1 DDIT4 MAML1 BRAF VEGFD MYH8 ABCC8 MCM4 DNAJB9 KLF6 IDH1 UBE2N CCL24 COL1A2 KCNJ8 AURKA PCDHB1 IL1B TLE3 OAZ3 KDM4B KIF2C TNFSF10 TEK CDCA2 LUM SCP2 HAS2 PFKFB1 ATRN IL6 AGXT MKI67 NECTIN3 CXCL10 OLFM1 IKZF2 PMVK WNT5A JUNB GHRL AKT1S1 CYB5A FABP1 IFI16 BIK RHAG POLR2I GABRA3 TUBA4A CCL5 PPP1R15A P4HA2 CLTC WDR43 ATP5F1A EFNA1 CTSO INSIG1

Column: 12672_2024_1513_MOESM3_ESM.xlsx-Table_S2-Unnamed_17
Genes (65): BSG CNOT3 BCL10 CXCL8 AP2M1 IL10 ATF3 IGFBP4 CASP8 TLE1 TAL1 NGLY1 MCM5 CUL1 CTSV KAT2A FABP2 COL3A1 IL1R2 APP TAP1 TGIF1 SUPT4H1 ACOX2 NECTIN2 PHF7 ENO1 HSD3B7 ACTR2 TK1 POLB LAMC1 ENO2 KIF5B GZMA MVK PGR CDCA3 INHBA NDUFV1 IL6 ANXA2 AURKB CCL26 SORBS1 PSAT1 IRF9 CCND2 TLR2 THRB LYN IAPP IRF8 RABEPK ACTN2 PGAM1 NPY1R TSPYL2 IL1A PEX7 NAP1L1 TMPRSS6 BIRC3 TXNRD2 FOXC2

Column: 12672_2024_1513_MOESM3_ESM.xlsx-Table_S2-Unnamed_18
Genes (65): UBE2J1 CAV3 CXCL10 SRP9 YPEL1 DGAT1 POLD3 ADD3 IL1R1 HADH INHBA GNAI1 CROT RHOBTB3 XRCC1 MARCHF8 PRKAR2A LPL TOP2A KRT8 BID JAG1 GNPAT LOX CDCA8 PCBP4 NFYA L1CAM SCNN1A FURIN CD200 FLT1 PLAUR SP110 TPX2 WNT2 GAS1 TNNI1 CA9 MMP1 PFKP TTK F3 ADAM9 BAX EPHX1 RER1 MMP9 PYGB CD4 ODF1 MCM7 NOP16 COL5A1 CXCL8 CBX3 CCL3 COX5B BIRC3 TNFRSF18 ACADS CLDN14 CORO1A IL3RA LAMTOR5

Column: 12672_2024_1513_MOESM3_ESM.xlsx-Table_S2-Unnamed_19
Genes (64): RYR2 FGF9 G6PD CRYAB ELK4 DHRS3 CALR CALM3 IFI44 SPTB AK4 DDX60 SMC4 WNT6 PTPRC NEUROG3 DTX4 LAMC2 CCL4 KIF1B CDKN1B UQCRH CD24 CYP39A1 UCK1 APC SESN1 XBP1 LGALS9 IFNAR1 CCT3 LDHA FLOT2 CDKN1A SMAD3 MELK MMP2 COL3A1 HIBCH CENPA RUNX2 ATF3 CCDC88A FASTKD4 YWHAB FLT4 POLR3GL FOS DLGAP5 SC5D ZFP36 IL12B CXCL10 ABCD2 LCAT XAB2 CD69 LCK PROZ ACRBP TFAP4 PLG TPD52L1 COL5A2

Column: 12672_2024_1513_MOESM3_ESM.xlsx-Table_S2-Unnamed_20
Genes (64): BUB1 GDNF GADD45A P4HA1 NDUFA1 DCBLD2 SPP1 CCL5 BST2 ELOVL2 HMGCL C1QC CCN2 MYL9 THY1 MMS22L ATXN1 POLD3 SLC35D1 SCP2 ABCC4 CENPE DDX18 ARF1 ICAM1 COL6A2 ABCA3 MMP1 FOXO1 ECM1 AREG CEP250 UROD SAP30 POLR3C TNFRSF1A YBX2 NFATC4 RUNX1 CCND1 KHSRP CASP3 PLAUR C1QBP SGCG NKX6-1 MTHFD2 JUN MELK FN1 TNFRSF9 FADS2 FKBP1A PTCH1 MSRA SLC25A17 UBE2L6 E2F1 FAM162A NR3C1 HRAS FDXR NCK1 CD33

Column: 12672_2024_1513_MOESM3_ESM.xlsx-Table_S2-Unnamed_21
Genes (65): PAFAH1B1 CCR1 RET CCNB1 C2 CENPF XRCC5 TM4SF1 PFKFB3 MAP3K7 GTF2B DNAJC3 TAGLN CCR7 IL18 CCRL2 TIMP1 XAF1 RASGRP1 VASP DDIT3 P2RX7 NAA38 PPARD MYD88 ADAM19 JUN HMGCR RGCC INHBA CFB AKT3 GYS1 IL17RB CYP7A1 AKAP7 ELOVL5 FADS2 PMM2 USP18 NIP7 GPLD1 NCOR2 CAP2 CHAF1B PEX2 U2AF1 CAMK1D DECR1 NR2F1 GSS GINS1 MBP PIDD1 NRP1 ATP5F1C PDK1 CSNK2A2 COL6A3 OCRL HRC CD38 HBQ1 HSD17B11 NF1

Column: 12672_2024_1513_MOESM3_ESM.xlsx-Table_S2-Unnamed_22
Genes (65): UBE2L3 CD24 PRDM2 HLA-A ACAA1 NR4A1 SP110 AMBN ALDH1A3 ICA1 EGR3 CD44 RIF1 CDC42EP2 NASP NAA11 VLDLR COL10A1 PCOLCE NRIP1 KIF14 ACVR1B TPBG TFPI EXOSC2 SLC2A3 ITGB1 DKK4 GCG FAM162A SAT1 CCR3 FMO3 POLR1D KAT2A TNNT1 CDKN1B DCAF11 BMPR1A HACL1 TMBIM6 IDH1 ATP8B1 RASA1 CDKN2C VEGFA PMAIP1 HIF1A CD86 CXCL10 COL7A1 DPP4 PIKFYVE HSD17B7 CKAP2L MLLT3 BMP1 RACGAP1 OLR1 RBL2 ATP5F1B PSMB8 WDR74 AQP9 SRXN1

Column: 12672_2024_1513_MOESM3_ESM.xlsx-Table_S2-Unnamed_23
Genes (65): NOP14 HAO2 CKAP5 SDC1 SSBP1 DPP4 ITGB2 ME1 CSF3R COL11A1 DES CDK1 ETS2 BYSL CD274 MON2 IFIH1 TALDO1 OASL NQO1 KIF3B COX7B KLK1 CTNNB1 IRAK2 LOXL2 PIPOX PDGFA CDKN2A POLB WARS1 LFNG PALB2 TULP2 RACGAP1 HEYL TSPAN1 FOS TFF1 ANXA13 HK1 NR4A2 NUDT21 IL1B POSTN BNIP3L CD244 HDAC2 NBN EFNA5 CDCA7 ASS1 AZGP1 NCBP2 ID1 TNF VWF CENPE TOGARAM1 ERMAP IDH1 HIPK2 EREG TBK1 ZYX

Column: 12672_2024_1513_MOESM3_ESM.xlsx-Table_S2-Unnamed_24
Genes (64): CD44 TFF3 ACTR3 C3AR1 BATF3 HSD17B11 TST TAP1 PRRX1 OXSR1 SCD CCDC88A MGLL KIF23 COMP NUP205 PTK2 ABHD2 AEN HLA-DQA1 ARFGEF2 SERPINB2 ACTN4 ASPM MAPT BST2 NELFE COL6A2 RTN1 SLC34A3 EGLN3 HIPK2 ADAM8 PPP2R1B HSPD1 SKP1 SERPINA10 SDHD PSMB8 SREBF2 ITGA5 CDC42 SIRT1 DKK1 EIF2AK1 CD274 ATF6 CKS1B KLKB1 PAX4 CDK6 SDC2 GSN TPI1 SRSF1 ADAD1 HK2 MYOZ1 FGA BCL2A1 GML AKR1C3 ITGB3 PEX6

Column: 12672_2024_1513_MOESM3_ESM.xlsx-Table_S2-Unnamed_25
Genes (64): HMOX1 SAT1 CLDN4 MLYCD NFKB1 CKS2 PTX3 CD300A CRMP1 ALOX12B CEBPA PCDH9 CYCS RBX1 BHLHE40 PC CDCP1 LGALS3BP CRAT REG1A PLK4 ITGAV PPM1D PCYT2 CD1D KIF15 MCCC1 IFI44L BABAM1 CDH2 GNA15 GTF2F1 SLC22A1 UBE2C E2F1 CD59 SMAD3 PPP1R15A HYOU1 SCNN1A RYR1 CD24 POLR2E KLF10 F11 ERO1A SLCO2A1 CSE1L CPOX P4HA1 SYCP1 GLRX2 SLPI SOD1 TMED2 TCF7 PPP2R5C E2F5 APP TNFSF10 SYT13 ORC6 TCP1 FKBP4

Column: 12672_2024_1513_MOESM3_ESM.xlsx-Table_S2-Unnamed_26
Genes (65): SCGN PMCH CALCB CFTR PGLYRP1 DBI RRP9 CXCL1 MCM6 RAB27A VCAN RGS4 SLC27A2 THBS2 CD40 MPP1 CR2 PRKG2 NFKB2 POLR2F GSTO1 IGFBP3 PGM1 WNT1 PEX11B IFITM3 CMKLR1 ERCC5 NOP2 B4GALT7 GSTM3 CSRP3 PCBD1 SORT1 CASP6 SLC7A1 MYH9 KDM3A HMOX2 DDX4 ACTR2 CDH17 BMP2 PCNA FOXO3 TCF7L2 PTGER2 GNPAT ITGB1 CX3CL1 CEBPA THBD ZC3H12A NAPG CLSPN ACSS2 NDUFA6 CASP2 ADAR MYD88 CADM3 MCM2 BIRC5 ABAT CD80

Column: 12672_2024_1513_MOESM3_ESM.xlsx-Table_S2-Unnamed_27
Genes (65): SNAI1 MLF1 CD48 ARG1 ENG CHD7 REEP5 PTGER4 CCND3 DDX60 POLE2 CTSK VAV2 FLNB TMX1 IGF1 HLA-DRA OLR1 CDH2 EIF3B FURIN GLRX5 VEGFA FES SQSTM1 SKIL KDR DHFR NOP56 ITPR2 DENND5A MMP11 ATF3 HSPB1 NDUFAB1 CNTROB SOD2 HSD3B1 IL6 PLK4 CEBPB DHCR24 PTGS2 LIG1 CDK5RAP3 HNF1A RETSAT COL16A1 ARRB1 A2M BTG1 IDH1 SEMA3B PPAN MCM3 GCNT1 FGGY ITGA3 NUMB CCNG2 ISG20 ADAM12 LONP2 MMP15 FBP2

Column: 12672_2024_1513_MOESM3_ESM.xlsx-Table_S2-Unnamed_28
Genes (65): SLC2A1 PTTG1 SLC2A4 FASLG CDO1 ATP2A1 S100A10 NF1 BCL2L13 ERCC1 COX8A APEX1 ADAM17 ITIH5 CELSR1 CORO1C LFNG PSMD14 ADH4 ABCA2 NNMT LAP3 LIF NF2 LDHA MMP10 SPRR3 PTPRC SQSTM1 IDH1 CEACAM1 JUN PAM CREB1 IGFBP3 CD58 SLC25A4 CCND1 GPER1 APC DAB2 PFKP LGALS3BP SORD DLGAP5 THY1 SPOCK1 LOXL2 CXXC1 TEKT2 OSM CD74 TXNIP TSPAN5 S100A4 NR4A2 NOP56 GBP2 STXBP1 POLE STK3 CSF2RA RUNX1 XBP1 MMP11

Column: 12672_2024_1513_MOESM3_ESM.xlsx-Table_S2-Unnamed_29
Genes (65): STK39 CELSR2 F8 RND3 MMP14 FIS1 SPR ACO2 SLC19A2 TPM1 FOXM1 SERPINE1 TMEM158 ERCC4 SPATA6 FMO1 IGFBP1 IL1A EGR3 MAPK14 TSC1 HAO1 CEACAM5 GBP4 SLC25A10 OSBP2 CHGA CDK1 CXCL2 TP63 DSCC1 DDX5 PRKCA POLI RCL1 CNTFR DVL2 IL2RB GYS1 SCAMP1 CHPF TAGLN NDUFB4 LLGL2 CD80 GBE1 SUCLG1 LDHA IL15RA RGS1 IRF1 PHTF2 CKM TLR1 STK4 B4GALT1 SPOCK2 RPS6KA1 PRIM2 MSX1 ETHE1 SNRPA ATP6V1B1 PPM1A IL15

Column: 12672_2024_1513_MOESM3_ESM.xlsx-Table_S2-Unnamed_30
Genes (65): CLIC1 PEX16 PEX6 XIAP VDR ALDH9A1 ATP5MC1 PGK2 ANK1 CNOT4 ECH1 AGR2 EDN1 IRF8 GPX3 TUBA1A CDC27 CD84 SVIL F10 MAP2K3 PTPN11 ME1 DTL LOX NOTCH1 DTX2 DBX1 NAMPT GAPDH TNFAIP3 SERPINH1 CD44 NEXN RAD51AP1 RHAG VTN RAB31 CDKN2B CDH2 CSF1 FGFR1 LGMN POLD4 RTN4RL1 PLPP3 PLSCR1 NPM1 TPD52 IRF9 GADD45B PWP1 ACHE POLA1 HLA-G VNN1 IER3 CDKN1B B3GAT3 PPARD EDNRA RELB SH3GL2 KIF4A TIMP3

Column: 12672_2024_1513_MOESM3_ESM.xlsx-Table_S2-Unnamed_31
Genes (64): TNFRSF1A CTSB NFE2 HLA-DMB ECT2 CDH6 UPK3B MAPKAP1 FAS FAP KRT19 NCSTN NUPR1 CNTRL EHHADH PCSK2 DCT PDGFA BHLHE40 NRP1 TRAF1 RFC2 SHOX2 CDH1 ABCB4 PHYH POLR2C RAB2A NR3C1 HSPA2 OPRK1 PRDM1 PSMB9 TIMP1 PTGS2 CNOT2 ESPL1 MYBL1 POR IDI1 ABCD1 CYC1 APEX1 TWIST1 PML CRP DBX2 SCAF4 ST3GAL6 AIMP2 CBS DCP2 MIF HPN NELFB MYOM2 CD86 NCOA6 CHST12 TSPAN31 PDGFC MMP2 TP53 CSF1R

Column: 12672_2024_1513_MOESM3_ESM.xlsx-Table_S2-Unnamed_32
Genes (65): APOH TNFRSF1B INSM1 PSMG1 ACSL1 IL18 SOD1 TUBGCP5 GUSB CDK5R1 NCOA3 B2M DNMT3A FBXW11 PTPRC MAD2L1 HDAC5 CCN5 PLCB1 ALDH9A1 EXO1 SULF2 PDGFRB GALNT3 COL11A1 CCN2 VIM FBN1 YTHDC1 BTG2 ACRV1 CDKN2D ID1 NDUFB6 NOTCH1 NDRG2 MYL6B CLC CSF2 HS2ST1 PDIA6 CCL8 GAMT MPG PIM3 IL7 AHSP MREG OLFM1 RFC2 ADAM15 HAX1 ANGPTL4 ING4 RRP12 RPA2 TXNL4A MXI1 ITGB8 SERPINA1 PML CTSB COG2 PTX3 HERC6

Column: 12672_2024_1513_MOESM3_ESM.xlsx-Table_S2-Unnamed_33
Genes (64): ATP6V0D1 EEIG1 PRG2 CNOT6 BAK1 WNT5A MLYCD IL4 FEN1 SAMD9 CD79B IFIH1 DPP4 PGF ETS1 TP53BP2 HNRNPR CTNND1 DUSP1 MAP7 UPB1 TPM2 CTSO THBS1 NEK2 CLPB YWHAG NFIL3 RAF1 FN1 JUN CCL19 MPI VLDLR ABCB1 HADHB MBL2 FASN REL MGST1 LHX5 NBN PTK2 PRODH ATP5F1E PTAFR PPARG DRD1 PPRC1 BLVRB CLEC7A RPA3 CCND2 ELL KIF4A LEFTY2 VAMP3 PSPH IGFBP2 RRAD IGFBP6 ADAM10 SPTA1 SST

Column: 12672_2024_1513_MOESM3_ESM.xlsx-Table_S2-Unnamed_34
Genes (64): GNPDA1 DNAJB9 ABCG8 LGALS3 MAP2K3 EBF1 JAG2 PREB BRCA1 CTSB ECH1 DYRK2 ACTA2 ISOC1 MAP3K8 AHR ESR1 ELP4 MMP9 TAF10 MAPRE1 CDKN1C DCXR EBI3 EDN3 CCL20 TCOF1 CAMK4 SERPINE1 CD40LG ADM TFDP2 MYL2 RELA CRLF2 ADGRL2 GAS2L3 P4HA1 ABCC1 MSMB TNF SUV39H1 PIK3CA HADH ECHS1 UBE2L6 FRAT1 FAP FLNB NAMPT NDUFAB1 CMPK2 PSMB2 ERGIC3 CRISP2 LYN GNAS COX5A ERCC2 KIF22 PRF1 OPHN1 RYR1 F13B

Column: 12672_2024_1513_MOESM3_ESM.xlsx-Table_S2-Unnamed_35
Genes (64): GPD2 ZC2HC1C ACADS FTL CDKN1A UQCRC2 CSNK1E ETS2 CS CBLB NINJ1 AKR1A1 DAP FGD6 BGN NEK11 LDB1 CKMT2 SRPRB CTSK TMPO IFI27 DLG1 CLTB RPTOR WNT7A PTGS2 TNFRSF1B LOX BNIP3L CXCL6 PDCD4 GINS2 PTGES EDNRB INHBE HMMR TIMP1 DOP1A AQP9 TRIM33 ABL1 BRCA1 STC2 LAMB3 H2AZ1 ATF5 MCM5 RRM2B EEF1A1 CD247 IFITM3 GATA3 RELB PLAUR YWHAH GPR19 POLR2I FKBP5 HPRT1 CRADD SERPINE1 SEC31A LUM

Column: 12672_2024_1513_MOESM3_ESM.xlsx-Table_S2-Unnamed_36
Genes (63): AKAP4 IGFBP3 CTSV ADIG HERC3 PTK2 LIG1 CALCR FOS PAM CXCL11 AFAP1L2 S100A8 PSMD14 GTSE1 RBPJ GCK VAMP4 EPHX2 RETREG1 KPNA2 CSF2 CFL1 UBE2T ANXA5 CRLF2 MCM6 RTP4 IL2 CTSL HK2 BIN1 PAK3 NDRG1 DPYSL2 SLC29A3 ATOX1 F3 CXCL6 SERPINH1 HMGB2 PPFIA4 PDP1 XBP1 EPHA2 GOSR2 ISOC1 SLC22A4 NFKB1 RAB31 BCL10 CCND1 PDK4 BHLHE40 BRCA2 SUPT5H CLDN11 ATP2B4 COX6A1 EGFR CA2 ADAR BCL2L11

Column: 12672_2024_1513_MOESM3_ESM.xlsx-Table_S2-Unnamed_37
Genes (60): IGFBP4 HSPA9 LY6E CCNA1 CCL2 CBX3 CLIC2 LHX2 STAT2 MYH1 STK25 BTG3 ROBO1 PDGFB RPA3 PLK1 ECHS1 PPFIA4 CTTN ABCD1 HSD17B10 HLA-DMA B3GAT1 VPS4B CENPA ATP5F1D SDC4 HELLS TP53INP1 EDN2 C4BPB NIPBL TNFRSF1B G6PC2 FZD8 TJP1 BCL2L1 NR1H4 MMP8 SPP1 SERP1 CDH4 CDKN3 SIAH2 ARID3A HNRNPU FSTL1 CXCL5 S100A10 INHBA AIFM1 AHCY CDK4 NME1 CXCL10 PGM3 WDR90 EIF4B IL2RG EMX1

Column: 12672_2024_1513_MOESM3_ESM.xlsx-Table_S2-Unnamed_38
Genes (62): NAPA SNRPD1 HIF1A PLK1 CCT6B CHKA SLC20A1 POSTN HSPA5 CD160 SAMD9L DNAJC12 HMGCL QDPR HSD17B4 SNAPC5 TRAF2 NFKBIA BCL2L11 HOMER2 CD14 NFYB F2R EGR1 ZNF185 COMT CXCL16 SHC1 PEX14 POLD2 TRA2B TP53 COX6C ETV1 MAFF EP300 PEX19 GABARAPL1 ALDH1A1 EGLN2 COL1A1 CXCL12 MAD2L2 FBXW7 PLEK PDK1 TRAK2 OSM CDK1 RASA1 STAT2 A2M CHPF2 STAT1 CDC25A PKLR ENO3 HJURP EMX1 CCL3 IRS1 GPRC5C

Column: 12672_2024_1513_MOESM3_ESM.xlsx-Table_S2-Unnamed_39
Genes (61): LY6E EMX2 SSRP1 MCM3 AOX1 DDIT4 ACSL5 SATB1 PHB1 CXCL9 NHP2 SORBS3 MYC GCLC EEF1B2 LMO2 PLK3 THY1 GSTM2 RAD51C LIF GNGT1 ATP5PF FLII GNAS MSX1 PACRG NPC1 MMP10 IL6 ERCC2 TNFSF10 ADIPOR2 NEK2 CXCL2 C5 ACADVL SPTBN1 PFKFB3 TIAM1 CDK9 CCL4 COL4A1 HMMR PTPN1 ERBB4 CLEC4A GP9 CCN1 EGLN3 H2AX ELL2 G6PD CS IRF4 SRF GADD45A SKP2 SLC19A2 DNM1L CD40LG

Column: 12672_2024_1513_MOESM3_ESM.xlsx-Table_S2-Unnamed_40
Genes (62): TAL1 MDH2 H2AX SLC22A12 MASP2 XPC MCM4 TNFSF15 IFITM2 LGMN WASF1 SLC1A4 FGF9 STX7 TIAM1 CDC25B KEL CXCL8 CLDN8 DCTN1 PFKFB4 SYF2 SRGN TNF GTF2H1 HSD17B11 PLAUR CCL5 ID3 ERCC2 TSPAN13 ECH1 BNIP3L SLC2A3 SRP14 BCAP31 HSD17B4 COL6A2 CFB PTPN2 ENG UAP1 UBE2N SPP1 INHBA SBNO2 ACAT2 KIF11 GSG1 CYSLTR1 ZC2HC1C CCND2 SVIL TOP2A HSPD1 RASA2 HEY2 ALDH9A1 RFC3 NDUFB3 IL10RA FXYD1

Column: 12672_2024_1513_MOESM3_ESM.xlsx-Table_S2-Unnamed_41
Genes (60): TSPAN7 CHST6 KDM6B CCL7 SEC24D TOP2A AMACR IGFBP3 DDAH2 CDK4 RAD51AP1 PLA2G4A C3 EGF SPMAP2 PNP ADCY2 CXCR2 NTNG1 MCM6 PFKP FZD2 TPM3 FGG RANBP10 INHBA SLC25A1 JUNB EDAR IFNGR2 SIVA1 PLK4 AVPR1A FGF8 CRIPTO CAD VCAN HELZ2 TCF7L2 SEC22B IDH3B TNC CA4 DHCR24 NR4A1 FHL2 EPHB2 AK1 HEY1 FZD3 EVL BMPR2 IL1B LAMB1 SLC7A5 CASP4 KIF23 NOG RPA2 CXCL12

Column: 12672_2024_1513_MOESM3_ESM.xlsx-Table_S2-Unnamed_42
Genes (61): FGFR1 NFIL3 LAMC1 TRIM10 BCL2 SCUBE1 CYP46A1 ADH1C DUSP2 CDKN1B MAP3K8 GLS CDC6 CCN1 PLAGL1 KCNMB1 TNFRSF12A ACADL CLDN15 TRIAP1 CXCL11 RIPK2 ETS2 TRIO OGDH CSF1 ADGRE1 ARID4B RAB31 PGF HGFAC TEK C8A PTPA VPS45 ITGBL1 ELOA KIF2C F2 BMPR1A PGLS NFKB1 ELOVL5 HDAC11 CCL8 TFPI DMD CTSB MLLT11 EPX TRIM21 XBP1 SSR1 TLR3 RPL18 PLSCR1 LMAN1 HSPA4L GTF2H3 BIRC5 TFPI2

Column: 12672_2024_1513_MOESM3_ESM.xlsx-Table_S2-Unnamed_43
Genes (59): PLAU RFC5 EDEM1 EMP1 ETV1 RHOB NUMBL LSP1 CX3CL1 PEX13 VAV2 PMAIP1 FGFR2 CCL18 RBBP6 ADH7 TRIM21 LGALS1 TOB1 CDC34 MYBBP1A CCNF PGAM2 TAF12 IL12B TSPO2 F11 PMEPA1 CREBBP BAK1 ERBB2 FOS IL18R1 ARHGEF11 ZAP70 DDR2 CCNB2 LIF VAV3 USP18 NUDT19 LPAR1 NID2 PGK1 TENT5C CST8 IGFBP3 DAB2 IFNGR2 SLA THBS3 STX16 TGFB1I1 LBR CLU RIPK3 PKP3 CASP4 NDUFB8

Column: 12672_2024_1513_MOESM3_ESM.xlsx-Table_S2-Unnamed_44
Genes (60): GRPEL1 ID2 FGF6 PTGS2 FLNA DDX18 TPBG PTX3 MYC RHOB CCND2 NECTIN4 UTP20 VEGFA CDADC1 CD74 ITGB5 NELFCD CHST1 STX4 MCM4 YKT6 EVI2A MCM5 ADAM9 NDUFA6 STAG3 EGF FANCE KATNB1 RRM2 MMP14 PRKCA FOXC2 SURF1 EDC4 CDK2 PGM1 CCL20 CYP26B1 INPP4B DCK PARP14 CYP26A1 DDX39A RBPJ EBI3 PTS TNF SNW1 AREG CROCC LOX DCC CSF1 ERRFI1 CHRNB1 UROS PRDX5 IDH1

Column: 12672_2024_1513_MOESM3_ESM.xlsx-Table_S2-Unnamed_45
Genes (59): TNFSF4 HSPE1 FOSL1 HHEX FPR1 XK STK25 PLAUR KRT4 MMP3 PEX11A EZH2 CTSC APAF1 WNT2 MCCC2 KIF5C LOXL2 PRC1 SPEG VEGFC GPC1 MGMT OVOL2 TRIM26 EPSTI1 COX6B1 EIF2AK3 CD40 RPS2 PPP1R13B PRMT3 CDKN1A RAD50 TRIB3 CRAT RRP12 TAF13 MCM5 GPX3 EGFR CTPS1 PPP1CA LMNB1 SNX2 FBLN2 MAOA HMGB2 GSN HK1 FKBP5 FLT3LG CXCL6 PF4 ECSIT CCL23 HSPA1L S100A1 JAM3

Column: 12672_2024_1513_MOESM3_ESM.xlsx-Table_S2-Unnamed_46
Genes (59): ARFGEF1 GBE1 OGG1 GFUS NR4A1 PARP12 CITED2 CXCL6 FHL1 IDE CXCL16 E2F3 TSKU SERPINA6 GLRX SIAH2 FPR2 MCM6 PDAP1 CXCL13 ETFBKMT EGR1 SPTBN1 NDUFB5 GSTM3 USP15 FGF18 IL2 MTHFD2 SELENOP FARSA ANLN BUB1B PLOD2 CDH11 LDHA VIM HSD17B6 RALB FN1 LUM TRIB2 TNFRSF9 TRAF2 TAF6 SOX4 PRKCE MTOR PDGFA PDGFRB SNCA ACLY C1S CAPN2 SLC25A23 FXR1 FABP7 PHLDA3 HAO2

Column: 12672_2024_1513_MOESM3_ESM.xlsx-Table_S2-Unnamed_47
Genes (57): SLC23A2 MMP2 LRATD1 LOXL1 RFC3 TNFRSF12A GAS1 PPP1R3C LYN NDUFS2 LTBR GAPDH FANCL RUVBL2 ALG1 CLTA NRP1 WWTR1 NRIP1 SDCCAG8 CDK5RAP2 ITGB4 ISG20 CXCL11 NDRG1 SRPRA TSPO GNMT NMI TAF9 MARK3 B2M ABCB1 GATA1 CAVIN2 EPHX2 NUPR1 RIGI MAP3K6 HSD17B7 CNOT1 PLAT MKI67 IL23A EPAS1 ARF1 INSL5 ADCY9 KIF15 SLC7A11 CAPG JAG1 RXRA COXFA4 CR1 ACTN3 DNAJB8

Column: 12672_2024_1513_MOESM3_ESM.xlsx-Table_S2-Unnamed_48
Genes (59): VEGFA BSG LAS1L BBC3 RALGDS BLVRB NDUFB1 HIF1A DUSP6 MCEE RASGRP1 PCP4 PRDX5 GALK1 ACVR2A RNPS1 EPCAM BCL3 NASP CCND2 IL15 FAS CLN5 TMPRSS3 FBLN5 EZH2 FN1 GATA1 ACTG1 PEX5 IL13RA2 LTBP1 KRT19 RNASE4 SSR1 BCAR3 MMP11 RASA1 CHEK1 SCARB1 TCAP SEMA5A GP1BA MKNK1 H2AC6 MAD2L2 PRMT1 GTF2A2 UBAC1 GATA4 SMC3 ST3GAL4 CCL4 FBLIM1 PRNP NOLC1 RNF31 GFPT1 THBS1

Column: 12672_2024_1513_MOESM3_ESM.xlsx-Table_S2-Unnamed_49
Genes (58): TUBGCP2 MYLK JAG1 GATA2 COX4I1 GCH1 CAMK4 MUC1 NCAPD2 WSB1 XIAP NLRC5 LDLR EIF2S1 GATA6 ITGAV CTSH CA1 HMMR ACAT2 HNRNPM IPCEF1 SERPINA3 VPS37D CDK1 CHEK1 SERPINB5 M6PR HACL1 BCL10 UBE2S KMT2D LTB PXMP2 H2BC21 AKT2 CFHR2 PENK ERBB2 IL17RA COL12A1 HLA-C SEMA5A SERPINB2 RPA2 PEMT SELENOW BCL2L2 RAMP2 FBXO27 PUS1 THBS1 SAT1 CIDEB TLR2 GLA ERN1 PRPS1

Column: 12672_2024_1513_MOESM3_ESM.xlsx-Table_S2-Unnamed_50
Genes (58): MYL3 ERBB3 SMC4 WFS1 B4GALT1 TMEM8B SQSTM1 PYGM PCNA HSPE1 CIB1 TNC GOT1 RBPMS ESPL1 NME1 LPIN1 NSD2 FNTA SLC2A1 BDKRB1 PPFIBP1 DGKA ALDH1A2 LGMN SGMS1 BBOX1 TNF PTEN GPD2 IFNGR1 TNFRSF21 FKBP14 GZMA FERMT1 ELN NR1I2 NDC80 TIMP1 KAZN ABCG4 GDNF IRF4 IL4 OLR1 CA2 CHCHD10 NMI IRF1 CXCL10 RANBP1 CASP1 MAOA AUH NDUFB7 CCL2 RAD23B COX7C
